Paper: PMC12017768
Source: Rummagene, which extracts columns of genes from supplementary tables. Genes are given as human symbols even where the study used another organism, and not in the table's order.

Column: elife-100968-fig6-data3.xlsx-6B-Gene
Genes (1287): AACS, AAK1, ABCB6, ABCB7, ABCB9, ABCD2, ABCD3, ABCF1, ABI1, ABR, ACAA1, ACACA, ACAD9, ACADL, ACADS, ACAP2, ACAT1, ACBD3, ACLY, ACOT1, ACOT2, ACOT7, ACOT8, ACOX1, ACOX3, ACSF2, ACSL1, ACSL3, ACSL4, ACSL5, ACSL6, ACTB, ACTC1, ACTG1, ACTN1, ACTN4, ACYP2, ADAR, ADARB1, ADCY3, ADCY5, ADD1, ADD2, ADH5, ADHFE1, ADK, ADNP, ADPRH, ADRM1, AFAP1, AGAP2, AGFG1, AGO2, AGPS, AGRN, AHCY, AHI1, AIFM1, AIMP2, AIP, AJAP1, AKAP1, AKAP5, AKT1, AKT3, AKTIP, ALCAM, ALDH2, ALDH5A1, ALDOA, ALDOC, ALS2, AMD1, AMPD2, AMPD3, AMPH, AMZ2, ANAPC5, ANK3, ANKH, ANXA5, ANXA6, AP1B1, AP1M1, AP2A2, AP2B1, AP2M1, AP2S1, AP3M1, AP3M2, AP4M1, APBA1, APBA2, APBB1, APEH, APEX1, APLP2, APMAP, APOE, AQP4, ARAF, ARCN1, ARF1, ARF3, ARF4, ARF5, ARF6, ARFGEF1, ARFGEF2, ARL1, ARL2, ARL3, ARL6IP5, ARL8B, ARPC2, ARPC5, ARRB1, ARSB, ASAH1, ASAP1, ASNS, ATAD1, ATG3, ATG7, ATOX1, ATP5F1E, ATP5ME, ATP5MG, ATP5PD, ATP5PF, ATP5PO, ATP6AP2, ATP6V0A1, ATP6V0C, ATP6V1F, ATXN10, AUP1, BAG1, BAG5, BAG6, BANF1, BASP1, BAX, BCAR1, BCAT1, BCR, BDH1, BDH2, BIN1, BLMH, BNIP1, BPNT1, BPNT2, BROX, BRSK1, BRSK2, BSN, BZW1, BZW2, C1QBP, C6orf58, CADM1, CADM2, CADM3, CADM4, CALB1, CALB2, CALM3, CALR, CALU, CALY, CAMKV, CAND1, CAP1, CAP2, CAPZB, CARM1, CASP3, CBLB, CBR1, CBS, CCDC51, CCN6, CCS, CD47, CD59, CD81, CD9, CDC37, CDC42, CDC42BPA, CDC42BPB, CDC5L, CDC73, CDIPT, CDK5, CDS1, CDS2, CDV3, CELF1, CELF2, CENPU, CEP43, CFDP1, CHAC2, CHD5, CHID1, CHMP5, CHP1, CHTOP, CIAO1, CIRBP, CISD1, CLCN4, CLIC4, CLIP1, CLIP2, CLK3, CLSTN3, CLVS1, CLVS2, CNBP, CNDP2, CNN3, CNNM2, CNOT9, CNR1, CNTFR, CNTN1, COG7, COMT, COPB1, COPB2, COPG1, COPG2, COPS4, COPS8, COQ3, COQ7, COQ8B, CORO7, COTL1, COX5A, COX5B, COX8A, CPLX1, CPLX2, CPNE1, CPNE7, CPNE9, CPSF4, CPSF7, CPT1A, CPT1C, CPT2, CR1L, CRBN, CRIP2, CRK, CRKL, CRTC1, CRYL1, CRYM, CSDC2, CSDE1, CSK, CSN2, CSN3, CSNK2B, CSPG4, CSPG5, CSRP1, CTBP1, CTBP2, CUL3, CUL5, CUTA, CYB5A, CYB5B, CYCS, CYGB, CYLD, CZIB, DAD1, DBNL, DCAKD, DCC, DCLK1, DCLK2, DCPS, DCTN1, DCTN2, DCTN4, DCX, DDAH1, DDAH2, DDB1, DDOST, DDX1, DDX4, DDX46, DECR1, DESI1, DGKB, DGKG, DHCR7, DHX30, DKC1, DLD, DLG1, DLG2, DLG3, DLG4, DMAC2L, DMD, DNAL1, DNM1L, DNM2, DNPH1, DOCK9, DPCD, DPH2, DPP10, DPP3, DPP6, DPP7, DPY30, DR1, DTNB, DUT, DVL1, EBP, ECH1, ECI1, ECI2, ECSIT, EDC4, EDF1, EEF1A1, EEF1D, EEF1G, EEF2, EEPD1, EFHD2, EFNB1, EHD1, EHD3, EIF3A, EIF3B, EIF3C, EIF3D, EIF3E, EIF3G, EIF3H, EIF3I, EIF3J, EIPR1, ELAVL1, ELOB, ELOC, ELP1, ELP2, EMB, EMC2, EMC3, EMC8, EMD, ENPP5, ENSA, EPDR1, EPHA5, EPHB1, EPN1, EPN2, EPN3, EPS8, ERBB2, ERC2, ERMP1, ERO1A, ERP29, ETFA, ETFB, EVL, EXOC2, EXOC3, EXOC4, EXOC5, EXOC7, EXOC8, FAAH, FABP5, FABP7, FADS1, FADS2, FAF1, FAF2, FAHD1, FAM3C, FARP1, FAS, FBXO3, FBXO6, FBXO7, FCHO2, FDPS, FEM1B, FER, FGF12, FHIT, FHL1, FIS1, FKBP4, FKBP8, FLOT1, FLOT2, FMR1, FNTA, FNTB, FRMD8, FSCN1, FUBP1, FXR1, FXYD6, FXYD7, FYN, G6PD, GAA, GAB2, GAK, GALNS, GAMT, GAR1, GAS6, GAS7, GATD3, GATM, GBA2, GCSH, GDPD1, GET1, GFAP, GFM1, GFPT1, GGA3, GGACT, GGH, GGT7, GHITM, GIPC1, GIT1, GLMP, GLOD4, GLRX2, GLRX3, GLYR1, GMFB, GMPPA, GMPR, GNA11, GNA13, GNAI1, GNAI2, GNAI3, GNAO1, GNAQ, GNAZ, GNB5, GNL1, GNPAT, GOSR1, GOSR2, GPC1, GPC2, GPD2, GPHN, GPM6A, GPM6B, GPNMB, GPSM1, GPX1, GPX4, GRB2, GRIA1, GRIA2, GRIA3, GRID1, GRIK1, GRIK3, GRIK4, GRIK5, GRIP1, GRK6, GRM1, GRM3, GRM5, GRP, GSK3A, GSK3B, GSTA3, GSTA4, GSTK1, GSTM1, GSTM5, GSTO1, GSTP1, GSTT2, GSTZ1, GSX1, GTF2I, GYS1, H1-0, H2AJ, H2AZ1, HACL1, HADHA, HADHB, HAGH, HAP1, HAX1, HBS1L, HCN1, HDAC1, HDAC4, HDGF, HDHD2, HERC4, HEXA, HEXB, HGS, HIBCH, HINT1, HINT3, HK1, HK2, HMGB1, HMGB2, HMGCL, HMOX1, HMOX2, HNRNPC, HNRNPD, HNRNPF, HNRNPK, HNRNPL, HNRNPM, HNRNPU, HPCA, HPRT1, HSBP1, HSD17B10, HSDL1, HSDL2, HSPA9, HTT, HUWE1, HYOU1, IAH1, ICA1, IDE, IDH3A, IDH3B, IDI1, IFI30, IGBP1, ILF2, ILF3, ILK, ILKAP, IMPA1, INPPL1, ISOC1, IST1, ITM2B, ITM2C, ITPA, ITPR1, ITSN1, IVD, JAGN1, KALRN, KCNA1, KCND2, KCND3, KCNH4, KHSRP, KIF1A, KIF2A, KIF3C, KIF5A, KIF5B, KIF5C, KIFAP3, KIFBP, KLC1, KLC4, KPNB1, KTI12, KYAT3, KYNU, L1CAM, LAMB2, LAMP1, LAMP2, LASP1, LCMT1, LDAH, LDHA, LDHB, LETM1, LGI1, LHPP, LIMA1, LIN7A, LIN7C, LMAN1, LMBRD1, LMNA, LMNB1, LRFN4, LRFN5, LRP1, LRRC7, LSAMP, LSS, LXN, LYRM7, LYRM9, LZIC, MACF1, MADD, MAGI2, MANF, MAP1A, MAP1B, MAP1S, MAP4, MAP6, MAPK8IP3, MAPT, MARK1, MARK3, MAT2B, MATR3, MAVS, MCAM, MCAT, MCCC1, MCCC2, MCTS1, MEA1, MECR, MEMO1, MESD, MEST, MFF, MFGE8, MFN2, MGLL, MGRN1, MICU1, MICU2, MIF, MINK1, MIPEP, MLEC, MLLT11, MMGT1, MOB4, MOGS, MPC1, MPC2, MPI, MPP2, MPP3, MPV17, MRI1, MSMO1, MSRA, MT-CO1, MT-CO2, MT-CYB, MT3, MTA1, MTDH, MTMR6, MTOR, MTPN, MTURN, MYG1, MYH10, MYH4, MYH9, MYL3, MYL6, MYO1B, MYO1C, MYO5A, NAA11, NAA35, NAF1, NAGK, NAMPT, NASP, NCALD, NCAM1, NCAN, NCBP1, NCDN, NCEH1, NCKAP1, NCLN, NDEL1, NDRG1, NDRG2, NDRG3, NDRG4, NEDD4, NEDD8, NEFL, NEFM, NEGR1, NELL2, NEO1, NF1, NFASC, NFIA, NFYB, NGB, NGEF, NISCH, NIT1, NIT2, NLGN2, NLGN3, NLRX1, NME1, NME2, NMT1, NOL3, NOLC1, NONO, NOP16, NOP58, NOS1, NOVA1, NPLOC4, NPM1, NPTN, NPTX1, NPTXR, NQO1, NRCAM, NRDC, NRP1, NRP2, NSDHL, NSF, NSG1, NSG2, NTM, NTMT1, NTRK2, NTRK3, NUBP2, NUCB1, NUDC, NUDT21, NUDT3, NUDT9, NUMBL, NUP54, NUP93, NUP98, NUTF2, OAT, OCRL, OGA, OGFR, OGT, OLA1, OPA1, OPCML, OSCP1, OSGEP, OSTF1, OTUB1, OXR1, P4HA1, P4HB, PA2G4, PABPC1, PACS1, PADI2, PAFAH1B1, PAIP2, PAK1, PAK2, PAK3, PAK5, PALM, PALM2AKAP2, PANK4, PANX1, PARK7, PARP1, PATL1, PCCA, PCCB, PCDH8, PCLO, PCP4, PDCD6, PDE1B, PDE2A, PDE4D, PDIA3, PDIA4, PDIA6, PDK1, PDK2, PDP1, PDPK1, PDXK, PEA15, PEBP1, PECR, PEF1, PELO, PELP1, PEPD, PEX14, PEX19, PEX3, PEX5, PEX5L, PEX6, PFDN2, PGAM1, PGAM5, PGAP1, PGK1, PGM1, PGP, PGPEP1, PHB1, PHB2, PHGDH, PI4KA, PICK1, PIGS, PIGU, PISD, PJA2, PLCB1, PLCB3, PLCD1, PLCG1, PLD3, PLEC, PLPP3, PMPCB, PNPO, PON2, PPDPF, PPIA, PPIB, PPID, PPIF, PPIL3, PPM1A, PPM1B, PPM1E, PPM1F, PPM1G, PPM1H, PPME1, PPP1CA, PPP1CB, PPP1R12A, PPP1R2, PPP1R3A, PPP2R1A, PPP4C, PPP5C, PPT1, PQBP1, PRDX1, PRDX2, PRDX3, PRDX4, PRDX5, PRDX6, PREB, PRG4, PRKN, PRKRA, PRMT1, PRORP, PRPF19, PRPS1, PRPS2, PRRC1, PRRT2, PSD, PSIP1, PSMD1, PSMD2, PSMD9, PSME1, PSME2, PSMF1, PSPC1, PTBP1, PTBP2, PTGFRN, PTGR2, PTK2, PTK2B, PTMA, PTMS, PTN, PTPRA, PTPRE, PTPRF, PTPRS, PUF60, PURA, PURB, PXMP2, PYCR2, PYGB, PYGM, QDPR, QKI, RAB10, RAB12, RAB14, RAB15, RAB18, RAB1A, RAB1B, RAB21, RAB2A, RAB31, RAB35, RAB3A, RAB3B, RAB3C, RAB3D, RAB4A, RAB4B, RAB5A, RAB6A, RAB7A, RAB8A, RAB8B, RAC1, RACK1, RAF1, RALA, RAN, RAP1A, RAP1B, RAP2B, RASA1, RASA3, RBBP7, RBBP9, RBM10, RBM22, RBM3, RBM5, RBM8A, RBMX, RBP1, RCAN1, RCN2, REEP5, RELL2, RENBP, RGS11, RGS14, RGS7, RGS7BP, RHEB, RHOA, RHOB, RHOT2, RIC8A, RIDA, RIMS1, RIMS2, RMDN3, ROBO1, ROCK2, ROGDI, RPAP1, RPL14, RPN1, RPN2, RRAGA, RRAS, RTCB, RTN1, RTN3, RTN4, RUFY3, RWDD1, RYR1, RYR2, S100B, SACM1L, SAE1, SAFB, SAMM50, SAR1B, SARNP, SCFD1, SCG2, SCG3, SCN2A, SCOC, SCP2, SCPEP1, SCRN1, SCYL1, SDHA, SDHB, SEC13, SELENOS, SET, SETD3, SF3A2, SF3B4, SFR1, SFXN1, SFXN3, SFXN5, SGIP1, SGPL1, SGPP1, SGTA, SGTB, SHC3, SHOC2, SIRPA, SKIC8, SKP1, SLC12A7, SLC24A2, SLC25A15, SLC25A30, SLC30A3, SLC31A1, SLC32A1, SLC44A2, SLIT1, SMAD3, SMAD4, SMC1A, SMC3, SMG9, SMS, SMU1, SNAP91, SND1, SNF8, SNPH, SNX1, SNX16, SNX17, SNX27, SNX3, SNX5, SORBS3, SPAG1, SPAST, SPCS3, SPIN1, SPNS1, SPRY4, SRC, SRP54, SRPRB, SRR, SRSF2, SRSF5, SRSF6, SSBP1, SSPN, SSRP1, STAM2, STAT3, STAU2, STIP1, STK24, STK39, STMN1, STMN2, STMN4, STN1, STON2, STRAP, STRBP, STRN, STRN3, STX12, STX17, STX1A, STX1B, STX6, STX7, STX8, SUCO, SULT4A1, SUMO2, SUOX, SUPV3L1, SV2A, SV2B, SVOP, SWI5, SYK, SYN1, SYN2, SYN3, SYNJ1, SYNPO, SYNRG, SYT1, SYT12, SYT2, SYT3, SYT7, TACO1, TAMM41, TANC2, TAOK1, TBCA, TBCE, TBCEL, TCEA1, TECR, TENM2, TES, TFAM, TFRC, THEM4, THOC6, THOP1, THY1, TIMM10, TIMM13, TIMM22, TIMM23, TIMM44, TIMM8B, TIMM9, TIMP2, TIPRL, TKFC, TKT, TLE3, TMCO1, TMED2, TMED5, TMED7, TMED9, TMEM120A, TMOD1, TMOD2, TMX2, TOMM22, TOMM34, TOMM40, TOP1, TOP2A, TOR1A, TPD52L2, TPM1, TPM3, TPM4, TPP1, TPP2, TPPP, TPR, TPRG1L, TPRKB, TPT1, TRA2B, TRAP1, TRIM2, TRIM28, TRIM3, TRIM9, TRIO, TRMT61A, TRPV2, TSC1, TSFM, TSNAX, TTC19, TTC5, TTC9C, TTL, TTYH1, TUFM, TWF1, TXNL1, TXNRD1, TYRP1, UBA1, UBA3, UBA5, UBAC1, UBAP1, UBE2B, UBE2I, UBE2N, UBE2Z, UBE4A, UBL4A, UBR4, UBR5, UBXN1, UBXN4, UCHL1, UCHL3, UFC1, UFD1, UFL1, UFM1, UNC5D, UQCRC1, UQCRC2, UQCRH, UQCRQ, USO1, VAC14, VAMP2, VAMP3, VAMP7, VAPA, VAPB, VAT1, VCL, VDAC1, VDAC2, VDAC3, VEGFA, VGF, VIPAS39, VLDLR, VMP1, VPS25, VPS28, VPS29, VPS36, VPS45, VPS4A, VPS50, VPS52, VSX2, VTI1A, VTI1B, WASF1, WASL, WBP11, WBP2, WDR1, WDR18, WDR26, WDR7, WDR77, WDR91, WIPI2, XPO1, XRCC1, XYLB, XYLT1, YKT6, YLPM1, ZFTRAF1, ZNG1A, ZW10, ZWINT
